Paper: PMC12800153
Source: Rummagene, which extracts columns of genes from supplementary tables. Genes are given as human symbols even where the study used another organism, and not in the table's order.

Column: 41598_2025_29819_MOESM2_ESM.docx-0-S_N
Genes (6): BAG6, C6orf47, CLIC1, GPANK1, MSH5, PRB3
